Paper: PMC6123466
Gene lists read by software from the paper's tables and supplementary files (Rummagene). Names were converted to human gene symbols, whatever the organism studied; row order is not kept.

Column: 41467_2018_5914_MOESM8_ESM.xlsx-TAM-Supplementary_Data_5_Subtype_associations_with_mutation_status_in_UBC-TAM
Caption: detected for non-silent mutations in MAP3K1, ERBB3, XBP1, and PIK3CA (Fig. 3b, Supplementary Data **6**)  Supplementary Data 5
Genes (7): BRCA2 CTCF GATA3 MAP3K4 MYB PIK3CA TP53

Column: 41467_2018_5914_MOESM8_ESM.xlsx-TAM-Unnamed_6
Caption: detected for non-silent mutations in MAP3K1, ERBB3, XBP1, and PIK3CA (Fig. 3b, Supplementary Data **6**)  Supplementary Data 5
Genes (10): BRCA2 CBFB JAK2 MAP3K1 MAP3K4 MYB NCOR1 NF1 PIK3CA TP53

Column: 41467_2018_5914_MOESM8_ESM.xlsx-MA12-Unnamed_14
Caption: detected for non-silent mutations in MAP3K1, ERBB3, XBP1, and PIK3CA (Fig. 3b, Supplementary Data **6**)  Supplementary Data 5
Genes (6): ATM ATR CDH1 GATA3 MAP3K1 TP53

Column: 41467_2018_5914_MOESM7_ESM.xlsx-TAM-Supplementary_Data_4_Mutual_exclusivity_and_mutual_occurrence_data_-_TAM_cohort
Caption: PAM**5**  Supplementary Data 4
Genes (33): AKT1 ARID1A ARID1B ATM ATR BIRC6 BRCA1 BRCA2 CBFB CDH1 ERBB2 ERBB3 ESR1 FOXA1 GATA3 INSRR KMT2A KMT2C MAP2K4 MAP3K1 NCOR1 NCOR2 NF1 NOTCH4 PIK3CA PRKDC PTEN RELN RUNX1 SMG1 TBX3 TP53 XBP1

Column: 41467_2018_5914_MOESM7_ESM.xlsx-TAM-Unnamed_1
Caption: PAM**5**  Supplementary Data 4
Genes (33): AKT1 ARID1A ARID1B ATM ATR BIRC6 BRCA1 BRCA2 CBFB CDH1 ERBB2 ERBB3 ESR1 FOXA1 GATA3 INSRR KMT2A KMT2C MAP2K4 MAP3K1 MAP3K13 NCOR1 NCOR2 NF1 NOTCH4 PRKDC PTEN RELN RUNX1 SMG1 TBX3 TP53 XBP1

Column: 41467_2018_5914_MOESM7_ESM.xlsx-POLAR-Supplementary_Data_4_Mutual_exclusivity_and_mutual_occurrence_data_-_POLAR_cohort
Caption: PAM**5**  Supplementary Data 4
Genes (9): CBFB CDH1 GATA3 KMT2C MAP3K1 NCOR1 PIK3CA TBX3 TP53

Column: 41467_2018_5914_MOESM7_ESM.xlsx-POLAR-Unnamed_1
Caption: PAM**5**  Supplementary Data 4
Genes (9): CBFB CDH1 GATA3 KMT2C MAP3K1 NCOR1 NF1 TBX3 TP53

Column: 41467_2018_5914_MOESM7_ESM.xlsx-MA12-Supplementary_Data_4_Mutual_exclusivity_and_mutual_occurrence_data_-_MA12_cohort
Caption: PAM**5**  Supplementary Data 4
Genes (33): AKT1 ARID1A ARID1B ATM ATR BIRC6 BRCA1 BRCA2 CBFB CDH1 ERBB2 ERBB3 GATA3 INSRR KMT2A KMT2C LTK MAGI3 MAP2K4 MAP3K1 MED12 NCOR1 NCOR2 NF1 NOTCH4 PIK3CA PRKDC PTEN RELN RUNX1 SMG1 TBX3 TP53

Column: 41467_2018_5914_MOESM7_ESM.xlsx-MA12-Unnamed_1
Caption: PAM**5**  Supplementary Data 4
Genes (33): AKT1 ARID1A ARID1B ATM ATR BIRC6 BRCA1 BRCA2 CBFB CDH1 CTCF ERBB2 ERBB3 GATA3 INSRR KMT2A KMT2C LTK MAGI3 MAP2K4 MAP3K1 MED12 NCOR1 NCOR2 NF1 NOTCH4 PRKDC PTEN RELN RUNX1 SMG1 TBX3 TP53

Column: 41467_2018_5914_MOESM9_ESM.xlsx-UnivariateSurvival-Unnamed_2
Caption: in late-stage development (Fig. 8). Pre-existing data on these mutations is summarized (Supplementary Data **7**)  Supplementary Data 6
Genes (64): AGTR2 AKT1 AKT3 ARID1A ARID1B ATM ATR BIRC6 BRCA1 BRCA2 CASP8 CBFB CDH1 CDKN1B CSF1R CTCF DDR1 ERBB2 ERBB3 ERBB4 ESR1 FBXW7 FOXA1 FOXC1 GATA3 INSRR JAK1 JAK2 KIT KMT2A KMT2C KRAS LTK MAGI3 MAP2K4 MAP3K1 MAP3K13 MAP3K4 MED12 MET MTOR MYB NCOA3 NCOR1 NCOR2 NF1 NOTCH4 PDGFRA PIK3CA PIK3R1 PPP2R2A PRKDC PTEN RB1 RB1CC1 RELN RUNX1 SF3B1 SMG1 TAB1 TBX3 TGFB1 TP53 XBP1

Column: 41467_2018_5914_MOESM11_ESM.xlsx-idt_probes_intersected_with_ori-Unnamed_6; 41467_2018_5914_MOESM6_ESM.xlsx-Combined_All-Unnamed_6; 41467_2018_5914_MOESM6_ESM.xlsx-Combined_All-Unnamed_21; 41467_2018_5914_MOESM6_ESM.xlsx-Combined_nonsilent-Unnamed_6; 41467_2018_5914_MOESM6_ESM.xlsx-Combined_nonsilent-Unnamed_21
Caption: of the 61 non-silent ATM mutations (from 58/1128 samples; 3 samples had 2 hits) 3**9**  Supplementary Data 8
Genes (80): AGTR2 AKT1 AKT2 AKT3 ARID1A ARID1B ATM ATR AURKA BIRC6 BRAF BRCA1 BRCA2 CASP8 CAV1 CBFB CDH1 CDKN1B CSF1R CTCF DDR1 ERBB2 ERBB3 ERBB4 ESR1 FBXW7 FOXA1 FOXC1 FZD7 GATA3 INSRR JAK1 JAK2 KIT KMT2A KMT2C KRAS LTK LYN MAGI3 MAP2K4 MAP3K1 MAP3K13 MAP3K4 MDM2 MDM4 MED12 MET MTAP MTOR MYB MYBL2 NCOA3 NCOR1 NCOR2 NF1 NOTCH4 PDGFRA PIK3CA PIK3R1 PIN1 PPP2R2A PRKDC PRLR PTEN RB1 RB1CC1 RELN RERG RUNX1 SF3B1 SMARCD1 SMG1 TAB1 TAB2 TBX3 TGFB1 TGFB2 TP53 XBP1

Column: 41467_2018_5914_MOESM6_ESM.xlsx-TAM_All-Unnamed_6; 41467_2018_5914_MOESM6_ESM.xlsx-TAM_All-Unnamed_21; 41467_2018_5914_MOESM6_ESM.xlsx-Combined_All_HR-Unnamed_6; 41467_2018_5914_MOESM6_ESM.xlsx-Combined_All_HR-Unnamed_21; 41467_2018_5914_MOESM6_ESM.xlsx-Combined_nonsilent_HR-Unnamed_6; and 1 more
Caption: from most recurrent to least for the 10 most frequently mutated genes was: PIK3CA (**4**)  Supplementary Data 3
Genes (79): AGTR2 AKT1 AKT2 AKT3 ARID1A ARID1B ATM ATR AURKA BIRC6 BRAF BRCA1 BRCA2 CASP8 CAV1 CBFB CDH1 CDKN1B CSF1R CTCF DDR1 ERBB2 ERBB3 ERBB4 ESR1 FBXW7 FOXA1 FOXC1 FZD7 GATA3 INSRR JAK1 JAK2 KIT KMT2A KMT2C KRAS LTK LYN MAGI3 MAP2K4 MAP3K1 MAP3K13 MAP3K4 MDM2 MDM4 MED12 MET MTAP MTOR MYB MYBL2 NCOA3 NCOR1 NCOR2 NF1 NOTCH4 PDGFRA PIK3CA PIK3R1 PPP2R2A PRKDC PRLR PTEN RB1 RB1CC1 RELN RERG RUNX1 SF3B1 SMARCD1 SMG1 TAB1 TAB2 TBX3 TGFB1 TGFB2 TP53 XBP1

Column: 41467_2018_5914_MOESM6_ESM.xlsx-TAM_All-Unnamed_23; 41467_2018_5914_MOESM6_ESM.xlsx-Combined_All_HR-Unnamed_23; 41467_2018_5914_MOESM6_ESM.xlsx-Combined_nonsilent_HR-Unnamed_23
Caption: from most recurrent to least for the 10 most frequently mutated genes was: PIK3CA (**4**)  Supplementary Data 3
Genes (80): AGTR2 AKT1 AKT2 AKT3 ARID1A ARID1B ATM ATR AURKA BIRC6 BRAF BRCA1 BRCA2 CASP8 CAV1 CBFB CDH1 CDKN1B CSF1R CTCF DDR1 ERBB2 ERBB3 ERBB4 ESR1 FBXW7 FOXA1 FOXC1 FZD7 GATA3 INSRR JAK1 JAK2 KIT KMT2A KMT2C KMT2D KRAS LTK LYN MAGI3 MAP2K4 MAP3K1 MAP3K13 MAP3K4 MDM2 MDM4 MED12 MET MTAP MTOR MYB MYBL2 NCOA3 NCOR1 NCOR2 NF1 NOTCH4 PDGFRA PIK3CA PIK3R1 PPP2R2A PRKDC PRLR PTEN RB1 RB1CC1 RELN RERG RUNX1 SF3B1 SMARCD1 SMG1 TAB1 TAB2 TBX3 TGFB1 TGFB2 TP53 XBP1

Column: 41467_2018_5914_MOESM6_ESM.xlsx-TAM_nonsilent-Unnamed_6; 41467_2018_5914_MOESM6_ESM.xlsx-TAM_nonsilent-Unnamed_21
Caption: from most recurrent to least for the 10 most frequently mutated genes was: PIK3CA (**4**)  Supplementary Data 3
Genes (78): AGTR2 AKT1 AKT2 AKT3 ARID1A ARID1B ATM ATR AURKA BIRC6 BRAF BRCA1 BRCA2 CASP8 CAV1 CBFB CDH1 CDKN1B CSF1R CTCF DDR1 ERBB2 ERBB3 ERBB4 ESR1 FBXW7 FOXA1 FOXC1 FZD7 GATA3 INSRR JAK1 JAK2 KIT KMT2A KMT2C KRAS LTK LYN MAGI3 MAP2K4 MAP3K1 MAP3K13 MAP3K4 MDM2 MDM4 MED12 MET MTAP MTOR MYB MYBL2 NCOA3 NCOR1 NCOR2 NF1 NOTCH4 PDGFRA PIK3CA PIK3R1 PPP2R2A PRKDC PRLR PTEN RB1 RB1CC1 RELN RUNX1 SF3B1 SMARCD1 SMG1 TAB1 TAB2 TBX3 TGFB1 TGFB2 TP53 XBP1

Column: 41467_2018_5914_MOESM6_ESM.xlsx-TAM_nonsilent-Unnamed_23
Caption: from most recurrent to least for the 10 most frequently mutated genes was: PIK3CA (**4**)  Supplementary Data 3
Genes (79): AGTR2 AKT1 AKT2 AKT3 ARID1A ARID1B ATM ATR AURKA BIRC6 BRAF BRCA1 BRCA2 CASP8 CAV1 CBFB CDH1 CDKN1B CSF1R CTCF DDR1 ERBB2 ERBB3 ERBB4 ESR1 FBXW7 FOXA1 FOXC1 FZD7 GATA3 INSRR JAK1 JAK2 KIT KMT2A KMT2C KMT2D KRAS LTK LYN MAGI3 MAP2K4 MAP3K1 MAP3K13 MAP3K4 MDM2 MDM4 MED12 MET MTAP MTOR MYB MYBL2 NCOA3 NCOR1 NCOR2 NF1 NOTCH4 PDGFRA PIK3CA PIK3R1 PPP2R2A PRKDC PRLR PTEN RB1 RB1CC1 RELN RUNX1 SF3B1 SMARCD1 SMG1 TAB1 TAB2 TBX3 TGFB1 TGFB2 TP53 XBP1

Column: 41467_2018_5914_MOESM6_ESM.xlsx-POLAR_All-Unnamed_6; 41467_2018_5914_MOESM6_ESM.xlsx-POLAR_All-Unnamed_21
Caption: from most recurrent to least for the 10 most frequently mutated genes was: PIK3CA (**4**)  Supplementary Data 3
Genes (71): AGTR2 AKT1 AKT2 AKT3 ARID1A ARID1B ATM ATR BIRC6 BRAF BRCA1 BRCA2 CASP8 CBFB CDH1 CDKN1B CSF1R CTCF DDR1 ERBB2 ERBB3 ERBB4 FBXW7 FOXA1 FOXC1 GATA3 INSRR JAK1 JAK2 KIT KMT2A KMT2C KRAS LTK LYN MAGI3 MAP2K4 MAP3K1 MAP3K13 MAP3K4 MED12 MET MTAP MTOR MYB MYBL2 NCOA3 NCOR1 NCOR2 NF1 NOTCH4 PDGFRA PIK3CA PIK3R1 PPP2R2A PRKDC PRLR PTEN RB1 RB1CC1 RELN RUNX1 SF3B1 SMARCD1 SMG1 TAB1 TAB2 TBX3 TGFB1 TP53 XBP1

Column: 41467_2018_5914_MOESM6_ESM.xlsx-POLAR_All-Unnamed_23
Caption: from most recurrent to least for the 10 most frequently mutated genes was: PIK3CA (**4**)  Supplementary Data 3
Genes (72): AGTR2 AKT1 AKT2 AKT3 ARID1A ARID1B ATM ATR BIRC6 BRAF BRCA1 BRCA2 CASP8 CBFB CDH1 CDKN1B CSF1R CTCF DDR1 ERBB2 ERBB3 ERBB4 FBXW7 FOXA1 FOXC1 GATA3 INSRR JAK1 JAK2 KIT KMT2A KMT2C KMT2D KRAS LTK LYN MAGI3 MAP2K4 MAP3K1 MAP3K13 MAP3K4 MED12 MET MTAP MTOR MYB MYBL2 NCOA3 NCOR1 NCOR2 NF1 NOTCH4 PDGFRA PIK3CA PIK3R1 PPP2R2A PRKDC PRLR PTEN RB1 RB1CC1 RELN RUNX1 SF3B1 SMARCD1 SMG1 TAB1 TAB2 TBX3 TGFB1 TP53 XBP1

Column: 41467_2018_5914_MOESM6_ESM.xlsx-POLAR_nonsilent-Unnamed_6; 41467_2018_5914_MOESM6_ESM.xlsx-POLAR_nonsilent-Unnamed_21
Caption: from most recurrent to least for the 10 most frequently mutated genes was: PIK3CA (**4**)  Supplementary Data 3
Genes (68): AGTR2 AKT1 AKT2 ARID1A ARID1B ATM ATR BIRC6 BRCA1 BRCA2 CASP8 CBFB CDH1 CDKN1B CSF1R CTCF DDR1 ERBB2 ERBB3 ERBB4 FBXW7 FOXA1 FOXC1 GATA3 INSRR JAK1 KIT KMT2A KMT2C KRAS LTK LYN MAGI3 MAP2K4 MAP3K1 MAP3K13 MAP3K4 MED12 MET MTAP MTOR MYB MYBL2 NCOA3 NCOR1 NCOR2 NF1 NOTCH4 PDGFRA PIK3CA PIK3R1 PPP2R2A PRKDC PRLR PTEN RB1 RB1CC1 RELN RUNX1 SF3B1 SMARCD1 SMG1 TAB1 TAB2 TBX3 TGFB1 TP53 XBP1

Column: 41467_2018_5914_MOESM6_ESM.xlsx-POLAR_nonsilent-Unnamed_23
Caption: from most recurrent to least for the 10 most frequently mutated genes was: PIK3CA (**4**)  Supplementary Data 3
Genes (69): AGTR2 AKT1 AKT2 ARID1A ARID1B ATM ATR BIRC6 BRCA1 BRCA2 CASP8 CBFB CDH1 CDKN1B CSF1R CTCF DDR1 ERBB2 ERBB3 ERBB4 FBXW7 FOXA1 FOXC1 GATA3 INSRR JAK1 KIT KMT2A KMT2C KMT2D KRAS LTK LYN MAGI3 MAP2K4 MAP3K1 MAP3K13 MAP3K4 MED12 MET MTAP MTOR MYB MYBL2 NCOA3 NCOR1 NCOR2 NF1 NOTCH4 PDGFRA PIK3CA PIK3R1 PPP2R2A PRKDC PRLR PTEN RB1 RB1CC1 RELN RUNX1 SF3B1 SMARCD1 SMG1 TAB1 TAB2 TBX3 TGFB1 TP53 XBP1

Column: 41467_2018_5914_MOESM6_ESM.xlsx-MA12_All-Unnamed_6; 41467_2018_5914_MOESM6_ESM.xlsx-MA12_All-Unnamed_21
Caption: from most recurrent to least for the 10 most frequently mutated genes was: PIK3CA (**4**)  Supplementary Data 3
Genes (79): AGTR2 AKT1 AKT2 AKT3 ARID1A ARID1B ATM ATR AURKA BIRC6 BRAF BRCA1 BRCA2 CASP8 CBFB CDH1 CDKN1B CSF1R CTCF DDR1 ERBB2 ERBB3 ERBB4 ESR1 FBXW7 FOXA1 FOXC1 FZD7 GATA3 INSRR JAK1 JAK2 KIT KMT2A KMT2C KRAS LTK LYN MAGI3 MAP2K4 MAP3K1 MAP3K13 MAP3K4 MDM2 MDM4 MED12 MET MTAP MTOR MYB MYBL2 NCOA3 NCOR1 NCOR2 NF1 NOTCH4 PDGFRA PIK3CA PIK3R1 PIN1 PPP2R2A PRKDC PRLR PTEN RB1 RB1CC1 RELN RERG RUNX1 SF3B1 SMARCD1 SMG1 TAB1 TAB2 TBX3 TGFB1 TGFB2 TP53 XBP1

Column: 41467_2018_5914_MOESM6_ESM.xlsx-MA12_All-Unnamed_23
Caption: from most recurrent to least for the 10 most frequently mutated genes was: PIK3CA (**4**)  Supplementary Data 3
Genes (80): AGTR2 AKT1 AKT2 AKT3 ARID1A ARID1B ATM ATR AURKA BIRC6 BRAF BRCA1 BRCA2 CASP8 CBFB CDH1 CDKN1B CSF1R CTCF DDR1 ERBB2 ERBB3 ERBB4 ESR1 FBXW7 FOXA1 FOXC1 FZD7 GATA3 INSRR JAK1 JAK2 KIT KMT2A KMT2C KMT2D KRAS LTK LYN MAGI3 MAP2K4 MAP3K1 MAP3K13 MAP3K4 MDM2 MDM4 MED12 MET MTAP MTOR MYB MYBL2 NCOA3 NCOR1 NCOR2 NF1 NOTCH4 PDGFRA PIK3CA PIK3R1 PIN1 PPP2R2A PRKDC PRLR PTEN RB1 RB1CC1 RELN RERG RUNX1 SF3B1 SMARCD1 SMG1 TAB1 TAB2 TBX3 TGFB1 TGFB2 TP53 XBP1

Column: 41467_2018_5914_MOESM6_ESM.xlsx-MA12_nonsilent-Unnamed_6; 41467_2018_5914_MOESM6_ESM.xlsx-MA12_nonsilent-Unnamed_21
Caption: from most recurrent to least for the 10 most frequently mutated genes was: PIK3CA (**4**)  Supplementary Data 3
Genes (77): AGTR2 AKT1 AKT2 AKT3 ARID1A ARID1B ATM ATR BIRC6 BRAF BRCA1 BRCA2 CASP8 CBFB CDH1 CDKN1B CSF1R CTCF DDR1 ERBB2 ERBB3 ERBB4 ESR1 FBXW7 FOXA1 FOXC1 FZD7 GATA3 INSRR JAK1 JAK2 KIT KMT2A KMT2C KRAS LTK LYN MAGI3 MAP2K4 MAP3K1 MAP3K13 MAP3K4 MDM2 MDM4 MED12 MET MTAP MTOR MYB MYBL2 NCOA3 NCOR1 NCOR2 NF1 NOTCH4 PDGFRA PIK3CA PIK3R1 PIN1 PPP2R2A PRKDC PRLR PTEN RB1 RB1CC1 RELN RERG RUNX1 SF3B1 SMARCD1 SMG1 TAB1 TBX3 TGFB1 TGFB2 TP53 XBP1

Column: 41467_2018_5914_MOESM6_ESM.xlsx-MA12_nonsilent-Unnamed_23
Caption: from most recurrent to least for the 10 most frequently mutated genes was: PIK3CA (**4**)  Supplementary Data 3
Genes (78): AGTR2 AKT1 AKT2 AKT3 ARID1A ARID1B ATM ATR BIRC6 BRAF BRCA1 BRCA2 CASP8 CBFB CDH1 CDKN1B CSF1R CTCF DDR1 ERBB2 ERBB3 ERBB4 ESR1 FBXW7 FOXA1 FOXC1 FZD7 GATA3 INSRR JAK1 JAK2 KIT KMT2A KMT2C KMT2D KRAS LTK LYN MAGI3 MAP2K4 MAP3K1 MAP3K13 MAP3K4 MDM2 MDM4 MED12 MET MTAP MTOR MYB MYBL2 NCOA3 NCOR1 NCOR2 NF1 NOTCH4 PDGFRA PIK3CA PIK3R1 PIN1 PPP2R2A PRKDC PRLR PTEN RB1 RB1CC1 RELN RERG RUNX1 SF3B1 SMARCD1 SMG1 TAB1 TBX3 TGFB1 TGFB2 TP53 XBP1

Column: 41467_2018_5914_MOESM6_ESM.xlsx-MA12_All_HR-Unnamed_6; 41467_2018_5914_MOESM6_ESM.xlsx-MA12_All_HR-Unnamed_21
Caption: from most recurrent to least for the 10 most frequently mutated genes was: PIK3CA (**4**)  Supplementary Data 3
Genes (77): AGTR2 AKT1 AKT2 AKT3 ARID1A ARID1B ATM ATR AURKA BIRC6 BRAF BRCA1 BRCA2 CASP8 CBFB CDH1 CDKN1B CSF1R CTCF DDR1 ERBB2 ERBB3 ERBB4 ESR1 FBXW7 FOXA1 FOXC1 FZD7 GATA3 INSRR JAK1 JAK2 KIT KMT2A KMT2C KRAS LTK LYN MAGI3 MAP2K4 MAP3K1 MAP3K13 MAP3K4 MDM2 MDM4 MED12 MET MTAP MTOR MYB MYBL2 NCOA3 NCOR1 NCOR2 NF1 NOTCH4 PDGFRA PIK3CA PIK3R1 PPP2R2A PRKDC PRLR PTEN RB1 RB1CC1 RELN RERG RUNX1 SF3B1 SMARCD1 SMG1 TAB1 TBX3 TGFB1 TGFB2 TP53 XBP1

Column: 41467_2018_5914_MOESM6_ESM.xlsx-MA12_All_HR-Unnamed_23
Caption: from most recurrent to least for the 10 most frequently mutated genes was: PIK3CA (**4**)  Supplementary Data 3
Genes (78): AGTR2 AKT1 AKT2 AKT3 ARID1A ARID1B ATM ATR AURKA BIRC6 BRAF BRCA1 BRCA2 CASP8 CBFB CDH1 CDKN1B CSF1R CTCF DDR1 ERBB2 ERBB3 ERBB4 ESR1 FBXW7 FOXA1 FOXC1 FZD7 GATA3 INSRR JAK1 JAK2 KIT KMT2A KMT2C KMT2D KRAS LTK LYN MAGI3 MAP2K4 MAP3K1 MAP3K13 MAP3K4 MDM2 MDM4 MED12 MET MTAP MTOR MYB MYBL2 NCOA3 NCOR1 NCOR2 NF1 NOTCH4 PDGFRA PIK3CA PIK3R1 PPP2R2A PRKDC PRLR PTEN RB1 RB1CC1 RELN RERG RUNX1 SF3B1 SMARCD1 SMG1 TAB1 TBX3 TGFB1 TGFB2 TP53 XBP1

Column: 41467_2018_5914_MOESM6_ESM.xlsx-MA12_nonsilent_HR-Unnamed_6; 41467_2018_5914_MOESM6_ESM.xlsx-MA12_nonsilent_HR-Unnamed_21
Caption: from most recurrent to least for the 10 most frequently mutated genes was: PIK3CA (**4**)  Supplementary Data 3
Genes (75): AGTR2 AKT1 AKT2 AKT3 ARID1A ARID1B ATM ATR BIRC6 BRAF BRCA1 BRCA2 CASP8 CBFB CDH1 CDKN1B CSF1R CTCF DDR1 ERBB2 ERBB3 ERBB4 ESR1 FBXW7 FOXA1 FOXC1 FZD7 GATA3 INSRR JAK1 JAK2 KIT KMT2A KMT2C KRAS LTK LYN MAGI3 MAP2K4 MAP3K1 MAP3K13 MAP3K4 MDM2 MDM4 MED12 MET MTAP MTOR MYB MYBL2 NCOA3 NCOR1 NCOR2 NF1 NOTCH4 PDGFRA PIK3CA PIK3R1 PPP2R2A PRKDC PRLR PTEN RB1 RB1CC1 RELN RERG RUNX1 SF3B1 SMG1 TAB1 TBX3 TGFB1 TGFB2 TP53 XBP1

Column: 41467_2018_5914_MOESM6_ESM.xlsx-MA12_nonsilent_HR-Unnamed_23
Caption: from most recurrent to least for the 10 most frequently mutated genes was: PIK3CA (**4**)  Supplementary Data 3
Genes (76): AGTR2 AKT1 AKT2 AKT3 ARID1A ARID1B ATM ATR BIRC6 BRAF BRCA1 BRCA2 CASP8 CBFB CDH1 CDKN1B CSF1R CTCF DDR1 ERBB2 ERBB3 ERBB4 ESR1 FBXW7 FOXA1 FOXC1 FZD7 GATA3 INSRR JAK1 JAK2 KIT KMT2A KMT2C KMT2D KRAS LTK LYN MAGI3 MAP2K4 MAP3K1 MAP3K13 MAP3K4 MDM2 MDM4 MED12 MET MTAP MTOR MYB MYBL2 NCOA3 NCOR1 NCOR2 NF1 NOTCH4 PDGFRA PIK3CA PIK3R1 PPP2R2A PRKDC PRLR PTEN RB1 RB1CC1 RELN RERG RUNX1 SF3B1 SMG1 TAB1 TBX3 TGFB1 TGFB2 TP53 XBP1

Column: 41467_2018_5914_MOESM6_ESM.xlsx-Combined_All-Unnamed_23; 41467_2018_5914_MOESM6_ESM.xlsx-Combined_nonsilent-Unnamed_23
Caption: from most recurrent to least for the 10 most frequently mutated genes was: PIK3CA (**4**)  Supplementary Data 3
Genes (81): AGTR2 AKT1 AKT2 AKT3 ARID1A ARID1B ATM ATR AURKA BIRC6 BRAF BRCA1 BRCA2 CASP8 CAV1 CBFB CDH1 CDKN1B CSF1R CTCF DDR1 ERBB2 ERBB3 ERBB4 ESR1 FBXW7 FOXA1 FOXC1 FZD7 GATA3 INSRR JAK1 JAK2 KIT KMT2A KMT2C KMT2D KRAS LTK LYN MAGI3 MAP2K4 MAP3K1 MAP3K13 MAP3K4 MDM2 MDM4 MED12 MET MTAP MTOR MYB MYBL2 NCOA3 NCOR1 NCOR2 NF1 NOTCH4 PDGFRA PIK3CA PIK3R1 PIN1 PPP2R2A PRKDC PRLR PTEN RB1 RB1CC1 RELN RERG RUNX1 SF3B1 SMARCD1 SMG1 TAB1 TAB2 TBX3 TGFB1 TGFB2 TP53 XBP1
